Paper: PMC8672419
Gene lists read by software from the paper's tables and supplementary files (Rummagene). Names were converted to human gene symbols, whatever the organism studied; row order is not kept.

Column: Table_1.docx-0-GENE_SYMBOL
Caption: the top 30 significant genes, whose expression increased with the severity of diabetes ( **Supplementary Table 1**)  Click here for additional data file
Genes (30): AHNAK2, ARHGEF10, AXDND1, CPEB4, ELMO2, FAM20A, FCER1G, FLVCR1, GUSB, IPMK, ISCU, ITGAX, JAG2, LCP2, MTHFR, MTMR14, NOM1, OTOF, PDGFRB, PPP6C, RAB35, RBPJ, SLC12A7, SNX20, SPMIP5, TECTA, TMED5, TMEM87A, TRPC3, ZIC1
